Paper: PMC8924017
Source: Rummagene, which extracts columns of genes from supplementary tables. Genes are given as human symbols even where the study used another organism, and not in the table's order.

Column: v1.xml-Table_1-Target
Genes (10): CREBBP, CXCL10, EIF2AK2, GAPDH, GBP1, HPRT1, IFIT3, IFITM1, ISG15, MX1
